Paper: PMC9258109
Gene lists read by software from the paper's tables and supplementary files (Rummagene). Names were converted to human gene symbols, whatever the organism studied; row order is not kept.

Column: 12967_2022_Article_3504.nxml--Gene_Official_symbol
Caption: Genes screened from Gene Cards and Drug Bank were analyzed by table tool, and **3**  Candidate targets of Syringin anti-BCHRASMMP1TYMPEGFRCHEK1DNMT1MAP2K1ESR2CASP3CASP8PTGS2PIK3CA
Genes (12): ESR2 DNMT1 CASP3 PTGS2 MAP2K1 CASP8 EGFR MMP1 PIK3CA HRAS CHEK1 TYMP
